Gene lists read by software from the paper's tables and supplementary files (Rummagene). Names were converted to human gene symbols, whatever the organism studied; row order is not kept.

Genes (7): PIK3CG, BMPR2, PIK3CA, PDGFRA, ZAP70, TYK2, ALK
Column: v1.xml-Table_4-Abbreviation

Paper: PMC13511512
